Paper: PMC8832782
Gene lists read by software from the paper's tables and supplementary files (Rummagene). Names were converted to human gene symbols, whatever the organism studied; row order is not kept.

Column: 12916_2022_2238_MOESM1_ESM.xlsx-Table_S8-Unnamed_4
Caption: extracted the effect size and relevant information of instrumental variables (IVs) identified in women (28**1**)  Additional file 1: Table S1. Adult BMI IVs. Table S2. WHR IVs. Table S3. WHRadjBMI IVs. Table S4. childhood BMI IVs. Table S50. PCOS IVs. Table S6. Data sources, sample sizes, number of IVs and F-statistics. Table S7. Summary of contributing cohorts/consortia/studies in each GWAS. Table S8. Annotation of genome-wide significant SNPs from CPASSOC. Table S9. 99% credible set SNPs
Genes (7): ERBB3, FTO, GIPR, LMX1B, PROX1, RFLNA, SLC38A11
